Paper: PMC6099642
Gene lists read by software from the paper's tables and supplementary files (Rummagene). Names were converted to human gene symbols, whatever the organism studied; row order is not kept.

Column: molecules-23-01823.nxml--Samples_1
Caption: standard fingerprint of the different samples showed similarity values ranged from 0.607 to 0.921 (**Table 6**)  The similarities of the chromatograms of PR from each locationS13S14S15S16S17S18S19S20S21S22S23
Genes (8): RPS13, RPS23, RPS17, RPS20, RPS21, RPS19, RPS18, RPS16
